Paper: PMC4581200
Gene lists read by software from the paper's tables and supplementary files (Rummagene). Names were converted to human gene symbols, whatever the organism studied; row order is not kept.

Column: ijms-16-17422.nxml--Name
Caption: Gene specific Oligonucleotide primers (**Table 1**)  Primer sets used for real time quantitative PCRXPAXPCDDB1DDB2XPDXPBERCC1PCNA
Genes (8): ERCC3, PCNA, ERCC2, ERCC1, DDB1, XPC, DDB2, XPA
